Paper: PMC3947466
Source: Rummagene, which extracts columns of genes from supplementary tables. Genes are given as human symbols even where the study used another organism, and not in the table's order.

Column: v1.xml-Table_2-Gene
Genes (14): AKT1, AKT2, AKT3, ALK, BRAF, CDK4, CSF1R, CTNNB1, EGFR, ERBB2, ERCC6, FBXO4, FBXW7, FES

Column: v1.xml-Table_2-Gene_1
Genes (14): FGFR1, FGFR2, FGFR3, FGFR4, FOXL2, GNA11, GNAQ, GNAS, HRAS, IDH1, IDH2, IGF1R, KDR, KIT

Column: v1.xml-Table_2-Gene_2
Genes (14): KRAS, MAP2K1, MAP2K2, MAP2K7, MET, MYC, NEK9, NRAS, NTRK1, NTRK2, NTRK3, PDGFRA, PIK3CA, PIK3R1

Column: v1.xml-Table_2-Gene_3
Genes (11): PIK3R4, PIK3R5, PKHD1, PRKCB, RAF1, RET, SMO, SOS1, STAT1, TEC, TP53
